Gene lists read by software from the paper's tables and supplementary files (Rummagene). Names were converted to human gene symbols, whatever the organism studied; row order is not kept.

Genes (444): ABCA1, ADA, ADA2, ADAD1, ADAD2, ADAMTS13, ADAR, ADARB1, ADARB2, ADAT1, ADAT2, ADAT3, ADORA2A, ADRB2, ADSL, ADSS2, AICDA, ALDH2, ALDH7A1, AMBRA1, AMPD1, AMPD2, AMPD3, APMAP, APOA2, APOA4, APOA5, APOBEC1, APOBEC2, APOBEC3A, APOBEC3B, APOBEC3C, APOBEC3D, APOBEC3F, APOBEC3G, APOBEC3H, APOC1, APOL3, APOL6, AQP1, AQP8, ASIC1, ASL, ASNS, ASNSD1, ASS1, ATG12, ATG2A, ATG5, ATG9A, ATP6AP1, ATP6AP2, ATP6V0A1, ATP6V0B, ATP6V0C, ATP6V1A, ATP6V1D, ATP6V1F, ATP6V1H, ATP7A, B2M, BAG3, BATF2, BCHE, BECN1, BNIP3, BNIP3L, BTBD9, BTN3A3, C9orf72, CAD, CALCOCO2, CALHM6, CCL4, CCL4L2, CCL5, CCR5, CD2, CD27, CD3D, CD3E, CD3G, CD6, CD7, CD74, CD8A, CD8B, CDA, CDADC1, CDK1, CDK5RAP3, CERS1, CETP, CHAC1, CHAC2, CHDH, CHMP2A, CHMP3, CHRNA2, CHRNB2, CIITA, CLN3, CLN5, CLN6, CNR2, COMT, CPS1, CREG1, CSNK2A1, CSNK2A2, CSNK2B, CST7, CTLA4, CXCL10, CXCL11, CXCL13, CXCL9, CXCR3, CXCR6, DBH, DCN, DCTD, DDC, DDRGK1, DELE1, DHTKD1, DMGDH, DRD1, DRD2, DRD4, DRD5, EDN1, EDNRA, EIF2AK1, ELAPOR1, ENPP6, EPM2A, ESYT1, ESYT2, ESYT3, ETV7, FASLG, FBXO6, FBXO7, FOSB, FTCD, FUNDC1, FYCO1, GATB, GATC, GBP1, GBP4, GBP5, GDA, GGACT, GGCT, GLDC, GLS, GMPS, GNAI3, GNLY, GNPDA1, GNPDA2, GPR119, GPR12, GPR171, GPSM1, GRIA1, GRIN2A, GRN, GZMA, GZMB, GZMH, GZMK, GZMM, HACL1, HACL2, HAL, HCN2, HDAC2, HDAC6, HDAC9, HDC, HIF1A, HLA-A, HLA-B, HLA-C, HLA-DMA, HLA-DMB, HLA-DOA, HLA-DPB1, HLA-DQA1, HLA-DQB1, HLA-DRA, HLA-DRB1, HLA-DRB5, HLA-E, HLA-F, HMOX1, HNMT, HPRT1, HSPB8, HTR1A, HTT, IDO1, IFNG, IKBKG, IL12RB1, IL2RB, IL2RG, IL4, IRF1, IRGM, ITGA2, ITGAL, ITK, JAK2, JCHAIN, KAT5, KCNC1, KCNC2, KDR, LACC1, LACRT, LAG3, LAMP1, LAMP2, LAP3, LARP1, LRRK2, LRSAM1, MAP1LC3A, MAP1LC3B, MAP3K7, MAP4K1, MAPDA, MAPK3, MFN1, MFN2, MOAP1, MTERF3, MYD88, NADSYN1, NCOR2, NF1, NKG7, NLRC5, NOD1, NOD2, NQO1, NR4A1, NR4A2, OCA2, OGDH, OGDHL, OPTN, OXT, OXTR, PAFAH1B2, PAM, PCTP, PCYT1A, PCYT1B, PDCD1, PDE1B, PDZK1, PFAS, PGAM5, PIM2, PINK1, PIP4K2A, PIP4K2B, PIP4K2C, PITPNA, PITPNB, PITPNM1, PITPNM2, PITX3, PLTP, PPP1R1B, PPP1R9B, PPP3CA, PPT1, PRF1, PRG3, PRKAA2, PRKN, PSMB8, PSMB9, PSME1, PSME2, PYHIN1, QRSL1, RAB3GAP1, RAB3GAP2, RALB, RANBP2, RASGRP1, RGS17, RGS2, RGS20, RGS4, RGS7, RGS9, RHAG, RHBG, RHCE, RHCG, RHD, RIDA, RIPK2, RNASEK, RNF180, RNF31, RPE65, RPS27A, RRM2B, RUFY4, SCARB2, SCOC, SDS, SDSL, SEPTIN1, SERPINA5, SESN1, SESN2, SESN3, SESTD1, SH2D1A, SH2D2A, SH3GLB1, SIRPG, SIRT1, SIT1, SLA2, SLAMF6, SLAMF7, SLC12A2, SLC12A4, SLC12A5, SLC12A6, SLC12A7, SLC16A9, SLC18A2, SLC1A1, SLC22A1, SLC22A15, SLC22A16, SLC22A2, SLC22A3, SLC22A4, SLC22A5, SLC25A19, SLC25A20, SLC25A29, SLC25A4, SLC25A5, SLC29A4, SLC38A2, SLC44A1, SLC44A4, SLC45A2, SLC6A12, SLC6A14, SLC6A20, SLC7A6, SMCR8, SNAPIN, SNX18, SNX30, SNX4, SNX7, SPN, SPNS1, SPTLC1, SPTLC2, SQSTM1, SRC, SRD5A1, SRR, STAT1, STING1, STUB1, SUPT5H, TAP1, TASL, TBC1D10C, TBK1, TCIRG1, TH, TIGIT, TKT, TKTL1, TKTL2, TMEM106B, TMEM165, TMEM175, TMEM9, TOM1, TOMM20, TOMM22, TOMM40, TOMM5, TOMM6, TOMM7, TOMM70, TPH1, TPH2, TRDMT1, TRH, TRIM13, TRIM32, TRIM69, TSC2, UBA52, UBB, UBC, UBE2A, UBE2D2, UBE2D3, UBE2L3, UBE2L6, UBE2N, UBE2V1, UFL1, ULK1, UROS, UVRAG, VDAC1, VDAC2, VDAC3, VMA12, VMA22, VPS13D, VPS33A, WAC, WARS1, WDR24, WDR45, WIPI1, ZAP70, ZBP1, ZDHHC19, ZNF683
Column: 40001_2025_3450_MOESM1_ESM.csv--LCK

Genes (761): AANAT, ABCA7, ABTB1, ACAP1, ACP3, ADA2, ADAM8, ADAP1, ADAP2, ADCY7, ADGRB1, ADGRE1, ADGRE3, ADGRG3, ADGRL4, AGAP2, AGTRAP, AIF1, AIM2, ALAS2, ALDH3B1, ALOX5, ALOX5AP, AMPD3, ANKRD13D, ANKRD22, ANKS1B, ANXA3, AOAH, AP1S2, APH1B, APOBEC3A, APOBEC3B, APOBEC3C, APOBEC3D, APOBEC3F, APOBEC3G, APOBR, AQP10, AQP12B, ARHGAP15, ARHGAP25, ARHGAP26, ARHGAP30, ARHGAP4, ARHGAP45, ARHGAP9, ARHGDIB, ARL11, ARRB2, ASPRV1, ATG16L2, ATP2A3, ATP2C2, AXL, B3GNT8, BANK1, BASP1, BCL11B, BCL2A1, BIN2, BMP15, BMX, BNC1, BST1, BTK, BTNL8, C11orf21, C16orf54, C19orf38, C1QA, C1QB, C1QC, C1orf74, C3AR1, C5AR2, C5orf58, C9orf50, CA4, CABP4, CACNA1E, CAMKK1, CAMP, CAPG, CARD11, CARD16, CASP1, CASP5, CASS4, CATIP, CCDC200, CCDC62, CCDC88B, CCL5, CCND2, CCND3, CCNJL, CCR2, CCR3, CCR4, CD177, CD180, CD244, CD247, CD300A, CD300H, CD300LB, CD300LD, CD300LF, CD37, CD48, CD5, CD52, CD53, CD58, CD6, CD68, CD69, CD7, CD74, CD84, CD86, CD8A, CD96, CDH26, CDKN2D, CEACAM3, CEACAM4, CELF2, CERKL, CFAP161, CFP, CHST15, CLC, CLEC17A, CLEC2B, CLEC2L, CLEC4A, CLEC4C, CLEC4D, CLEC4E, CLEC5A, CLEC6A, CLEC7A, CLIC1, CLIC2, CMKLR1, CMTM1, CMTM2, CMTM3, CMTM7, CNRIP1, CNTNAP3, CORO1A, COTL1, CPLX2, CPNE2, CPNE5, CPVL, CR1, CR1L, CRISP3, CRTAM, CSF1R, CSF2RA, CSF2RB, CSF3R, CST7, CTSS, CTSW, CX3CR1, CXCL11, CXCR1, CXCR2, CXCR4, CYBA, CYBB, CYP2S1, CYRIB, CYSLTR1, CYTIP, DAPK2, DAPP1, DCSTAMP, DEF6, DENND3, DGKA, DLGAP3, DNAH17, DNAH8, DOCK11, DOCK2, DOCK8, DOK1, DOK3, DPEP2, DRC7, EBI3, EFHC2, ELAPOR1, EMB, EMP3, EN2, ENTPD1, EPB41L3, ESM1, EVI2A, EVI2B, FABP3, FABP6, FAM209B, FAR2, FBN2, FBXO41, FCAR, FCER1G, FCGR1A, FCGR2A, FCGR2C, FCGR3A, FCGR3B, FCMR, FCN1, FCRL1, FCRL3, FERMT3, FFAR2, FGD2, FGD3, FGFBP2, FGR, FMNL1, FOLR2, FOLR3, FPR1, FPR2, FPR3, FSCN1, FUT7, FXYD5, FYB1, G6PD, GAB3, GAPT, GAS7, GBP5, GCA, GCNT1, GCSAM, GFI1, GFRA2, GJB6, GJB7, GLIPR1, GLIPR2, GLRA3, GMFG, GMIP, GNAI2, GNG10, GNG2, GNGT2, GNLY, GP1BB, GP9, GPNMB, GPR132, GPR141, GPR160, GPR27, GPR34, GPR65, GPR82, GPR84, GPSM3, GRIP2, GRK6, GZMA, GZMB, H2BC26, HACD4, HAS1, HBE1, HBG1, HBG2, HCAR2, HCAR3, HCK, HCLS1, HCST, HK2, HK3, HLA-B, HLA-DMA, HLA-DMB, HLA-DOA, HLA-DPA1, HLA-DPB1, HLA-DRA, HLA-F, HMGB2, HOMER3, HOPX, HPSE, HRH2, HRH4, HSH2D, HVCN1, IFI30, IFNGR2, IGSF6, IKBKE, IKZF1, IKZF3, IL10, IL10RA, IL12A, IL12RB1, IL18RAP, IL19, IL1R2, IL21R, IL2RB, IL2RG, IL36RN, IL6, IL7R, IMPDH1, INKA2, INPP5D, IPCEF1, IRAG1, IRAG2, IRAK3, IRX4, ISL2, ITGA2B, ITGAM, ITGAX, ITGB2, ITK, JAK3, JAML, KCNAB2, KCNE3, KCNG3, KCNJ15, KCNJ5, KCNK7, KCNQ1, KHDRBS2, KIAA0319, KIR2DL4, KIR3DL2, KLRC4-KLRK1, KLRK1, KREMEN1, KRT1, KRT23, KRT39, KRT5, KRT72, KRT9, KRTAP1-1, KY, LAPTM5, LAT2, LAX1, LCP1, LCP2, LGALS12, LGALS3, LGALS3BP, LGALS7, LGALS9, LGI2, LILRA1, LILRA2, LILRA4, LILRA5, LILRA6, LILRB1, LILRB2, LILRB3, LILRB5, LIMD2, LINGO3, LIPA, LIPM, LIPN, LKAAEAR1, LMNB1, LMTK1, LOC105375112, LOC112267855, LOC112268067, LOC400499, LOXHD1, LOXL3, LPAR2, LPAR5, LPCAT2, LRRC15, LRRC18, LRRC25, LRRC74B, LRRIQ1, LRRK1, LRRN1, LSP1, LST1, LTA, LTB, LY6G6F, LY6G6F-LY6G6D, LY96, LYZ, MAPK3, MARCHF1, MARCO, MBOAT7, MCEMP1, MCOLN1, MCTP1, MCTP2, MEFV, METTL9, MFNG, MGAM, MICAL1, MICB, MILR1, MMP25, MMP8, MMP9, MNDA, MOB3A, MPEG1, MPIG6B, MRGPRX1, MS4A4A, MS4A6A, MS4A6E, MS4A7, MT-CO1, MT-ND4L, MX2, MYBL1, MYBPC3, MYL4, MYO1F, N4BP3, NAGK, NAIP, NBEAL2, NCF1, NCF2, NCF4, NCKAP1L, NCR1, NDST3, NECAP2, NEUROG2, NFAM1, NFE2, NHSL2, NIBAN1, NKG7, NKX2-6, NLRC4, NLRP1, NLRP12, NME8, NPL, NRGN, NRROS, NTNG2, OAS3, ONECUT3, OPRL1, OR2W3, OR4C6, ORAI2, OSCAR, OSM, OTULINL, OTX1, P2RX1, P2RX5, P2RY10, P2RY13, P2RY8, PADI2, PADI4, PARVG, PATL2, PEAK3, PF4, PF4V1, PFKFB2, PFKFB4, PGLYRP1, PGLYRP4, PHACTR1, PHOSPHO1, PI3, PIK3CD, PIK3CG, PIK3R5, PIK3R6, PILRA, PKD2L1, PLA2G4A, PLA2G7, PLAC8, PLB1, PLBD1, PLCB2, PLEKHO1, PLXNC1, PNPLA1, POU2F2, PPBP, PPCDC, PPM1M, PPP1R3D, PPT1, PRAM1, PRDM1, PRDM8, PREX1, PRF1, PRKCB, PRKCD, PRKCG, PROK2, PROKR2, PRR9, PSCA, PSTPIP1, PTAFR, PTGER4, PTGES, PTPN22, PTPN6, PTPN7, PTPRC, PTPRE, PTPRO, PYCARD, QPCT, QTGAL, RAB19, RAB31, RAB39A, RAB3D, RAC2, RALYL, RASAL3, RASGEF1A, RASGRP1, RASGRP4, RASSF2, RCBTB2, RCSD1, RENBP, RETN, RGL1, RGL2, RGS17, RGS18, RGS19, RGS2, RHOG, RHOH, RILPL2, RIMS4, RIPK3, RIPOR2, RNASE6, RNF149, RNF175, RNF24, ROPN1L, RPH3A, RPS6KA1, RSAD2, RTP5, RUBCNL, RUNX2, RUNX3, S100A11, S100A12, S100A4, S100A6, S100A8, S100A9, S100P, S1PR4, S1PR5, SAMD9L, SAMSN1, SASH3, SBK3, SBSN, SCIMP, SCPEP1, SCRG1, SDC3, SELL, SELPLG, SEMA4A, SEMA4D, SEPTIN6, SERPINB2, SH2B2, SH2D1B, SH2D3C, SH2D7, SH3BGRL3, SH3BP1, SHKBP1, SIGLEC1, SIGLEC11, SIGLEC16, SIGLEC5, SIGLEC7, SIGLEC9, SIPA1, SIRPB1, SIRPB2, SIRPD, SLA, SLAMF7, SLAMF8, SLC10A6, SLC11A1, SLC12A6, SLC15A3, SLC16A3, SLC1A3, SLC24A4, SLC25A37, SLC26A8, SLC37A2, SLC45A4, SLC6A6, SLC7A7, SLC7A8, SLC9A4, SLC9A9, SLFN12, SMIM35, SNCA, SNX20, SP140, SPACA5B, SPATA31E1, SPI1, SPIC, SPINK8, SPN, SPOCK2, SPSB4, SRGN, SSH2, SSTR3, ST8SIA4, STK17B, STPG4, SYK, SYT14, SYTL1, SYTL3, TAGAP, TARP, TAS2R40, TASL, TBC1D10C, TBKBP1, TBXAS1, TFEC, TGFB1, THEMIS2, TIMD4, TIPE2, TKTL1, TKTL2, TLR1, TLR2, TLR5, TLR6, TLR8, TM6SF1, TMC6, TMC8, TMEM106A, TMEM121B, TMEM132E, TMEM150B, TMEM154, TMEM272, TMEM40, TMEM71, TMEM89, TNFAIP6, TNFRSF10C, TNFRSF4, TNFRSF8, TNFSF12-TNFSF13, TNFSF13, TNFSF13B, TNFSF8, TNNI2, TNNT1, TRAF3IP3, TREM1, TREML1, TREML2, TREML4, TRIM22, TRIM34, TRIM58, TRIM6-TRIM34, TRIML1, TRIML2, TRPM2, TRPM6, TRPV2, TSC22D4, TSPAN16, TSPAN2, TSPAN32, TTN, TUBB1, TYROBP, UBASH3A, UCP2, UNC13D, VAV1, VAV3, VCAM1, VCAN, VENTX, VIM, VNN2, VSIG4, VSIR, VSTM1, WAS, WDFY4, WIPF1, XIRP1, ZAP70, ZBP1, ZC3H12D, ZNF100, ZNF107, ZNF185, ZNF273, ZNF705A
Column: 40001_2025_3450_MOESM4_ESM.xlsx-Sheet1-Unnamed_0

Genes (586): A4GALT, ACKR3, ACP3, ACSM6, ACTG2, ACTN2, ADAM22, ADAMTS8, ADAMTS9, ADGRB1, ADGRB2, ADGRE2, ADGRG4, ADIRF, ADM2, AFP, AGBL4, AHSG, AIM2, AJUBA, AK7, AKR1B10, AKR1B15, ANGPT2, ANGPTL8, ANKRD33, APOA2, APOBEC3H, AQP4, ARHGAP11A, ARL11, ARMS2, ARPP21, ARSI, ASIC1, ASPM, ASRGL1, ASTN1, ATP10B, ATP12A, AURKB, B3GAT1, B3GNT8, BATF, BCAS1, BCAT1, BEST4, BIRC5, BLK, BMAL2, BNC1, BOLA3, BRINP1, BUB1, C1QTNF12, C2CD4A, C3orf52, C5AR1, C9orf152, CABCOCO1, CACNA1F, CACNA1G, CALML3, CAPN13, CASP5, CBLN4, CBX4, CCDC163, CCDC167, CCDC170, CCDC194, CCL15, CCL7, CCN4, CCNA2, CCNB1, CCNB2, CCR5, CD180, CD19, CD274, CD300C, CD300E, CD300H, CD38, CD44, CD79A, CDC20, CDCA2, CDCA8, CDCP1, CDH13, CDH15, CDHR1, CDHR2, CDK1, CDKN3, CEACAM20, CELF5, CENPA, CENPE, CENPF, CEP15, CFAP46, CFAP74, CGAS, CHI3L2, CHRNA7, CHST9, CIMAP2, CIMIP5, CIT, CKMT1A, CKMT1B, CLCN1, CLCNKB, CLGN, CLVS2, CMPK2, CNTN1, CNTNAP4, COL4A5, COL4A6, COL5A3, COXFA4L3, CPB1, CRLF1, CSF2RA, CSMD3, CUBN, CXCL10, CXCL13, CXCL9, CXCR6, CYP19A1, CYP1B1, CYP26A1, CYP3A7, CYP3A7-CYP3A51P, CYP4Z1, CYP51A1, CYTH4, DACT2, DBNDD1, DCLK3, DDX3Y, DEFB132, DEPDC1, DHDH, DHRS9, DIO2, DIO3, DKK1, DLGAP5, DPEP1, DRC1, DRC5, DSC1, DUOX2, DUSP4, DYDC2, EBF1, ECEL1, EDN1, EDNRA, EFCAB12, ELOVL4, ELOVL7, EMILIN2, ENOX1, ENPP2, ENTREP2, ERFL, ERICH6, ERMN, ETV2, ETV7, EVPL, F13A1, FABP5, FAM124A, FAM131C, FAM177B, FBN3, FBXO16, FCGBP, FCGR1A, FCRL5, FETUB, FFAR2, FFAR3, FFAR4, FGF21, FGF23, FHDC1, FIGNL2, FITM1, FJX1, FLG, FLG2, FLT1, FMO2, FNDC5, FNDC8, FOXD4L1, FOXD4L3, FOXD4L6, FOXL1, FOXM1, FOXP3, FRZB, FSTL4, FXYD1, GAL3ST2, GALNT17, GALNT8, GALNT9, GCNT4, GFPT2, GHRHR, GINS1, GJA1, GLYATL2, GNA15, GNG4, GP2, GPC3, GPR17, GPR42, GPR85, GPR88, GPRC5A, GRAP2, GRID1, GRIK4, GRK7, GRM2, GSDMA, GSDMC, GSTM3, GSTO2, GTSE1, GTSF1, GUCY2C, GYPA, H2AC16, HACD1, HCN1, HECW1, HEY1, HIF1A, HIVEP2, HIVEP3, HJURP, HK2, HKDC1, HMGCR, HMGCS1, HRH4, HSPA6, HTRA3, IER5, IFI16, IFI6, IGFBP1, IGFBP2, IGSF11, IGSF22, IHH, IL17D, IL20RB, IL24, IL2RA, IL32, IL3RA, IL7R, INHBE, IQGAP3, IQSEC3, ITGA2, ITGA8, ITGAX, ITGB3, JAK3, JPH1, KBTBD8, KCNE1, KCNMB1, KCNMB2, KCNN4, KDELR3, KIAA0319, KIAA0408, KIF20A, KIF21B, KIF25, KIF4A, KIF4B, KIFC1, KLHL6, KNDC1, KRT73, LAIR1, LAMA1, LAMC2, LCP1, LECT2, LGI1, LGI2, LGR5, LOC105375112, LOC107985729, LOXL2, LPAR3, LPAR5, LPL, LRP2, LRRC43, LRRC73, LRRC9, LRRIQ4, LRRTM1, LRRTM2, MACC1, MAEL, MAGEL2, MAL, MARCHF3, MB21D2, MECOM, MEDAG, MEFV, MIOX, MKI67, MKX, MLNR, MMP1, MMP10, MMP3, MMRN1, MNMIP1, MROH2B, MT1A, MT1B, MT1M, MTHFD2, MTMR8, MUC3A, MX1, MYH15, MYO1G, NAALAD2, NAB2, NABP1, NCBP2L, NDC80, NDNF, NDRG4, NEB, NEFM, NEURL3, NKAIN2, NLGN4Y, NOS2, NOTUM, NPR3, NPTX1, NPTX2, NR2E1, NRIP3, NUDT8, NUTM2F, OAS2, ODAD2, OLAH, OLFM2, OOEP, OR10J5, OR1L8, OR7D2, OSM, P2RX5, P2RY6, PAQR5, PBK, PCDH10, PCDH11Y, PCDHA1, PCDHA11, PCDHA13, PCDHA2, PCDHA5, PCDHAC1, PCDHB8, PDCD1, PDZK1IP1, PEG10, PERM1, PFKP, PFN3, PGA3, PGA4, PGA5, PHF24, PHLDA3, PI15, PIK3R6, PIN4, PKN3, PLA2G1B, PLAU, PLCH2, PLEKHN1, PLK1, PLPP7, PMFBP1, PNLDC1, PNMA3, PNMA6A, PNMA8A, PNOC, PNPLA4, POU2AF1, POU6F2, PPFIA4, PPP1R14D, PRDM8, PRPH2, PRRX1, PRSS22, PSPN, PTCHD3, PTGER3, PTH2R, PTK6, PTPRE, PTTG1, PTX3, RASD2, RBFOX1, RDH12, REDIC1, REN, RET, RGS16, RGS2, RGS4, RIBC1, RNF133, RNF151, RNF224, ROM1, RPL39L, RPL3L, RPS12, RPS4X, RRM2, RSAD2, RSPH1, RTN1, RUNX2, S100A2, S100B, SACK1A, SACK1B, SACK1F, SAMSN1, SCAMP5, SCG5, SCGN, SELE, SERPINA12, SERTM2, SFN, SGIP1, SH2D5, SH3TC2, SHBG, SHCBP1, SHISA9, SIGLEC16, SIGLEC5, SKAP1, SLAMF1, SLC12A8, SLC14A1, SLC16A14, SLC16A3, SLC16A6, SLC17A3, SLC17A8, SLC22A12, SLC24A5, SLC25A53, SLC26A4, SLC28A3, SLC2A14, SLC2A3, SLC2A5, SLC30A3, SLC34A2, SLC43A2, SLC4A7, SLC5A6, SLC7A11, SLC8A3, SMCO2, SMIM24, SMOX, SMPD3, SNX10, SOCS1, SOCS2, SOWAHD, SPINK1, SPRED3, SPRN, SPTBN4, SPTBN5, SQLE, STC1, STRIT1, SULT1E1, SUMO4, SV2B, SYCE1, SYT7, TAF4B, TAS1R3, TAS2R43, TBC1D30, TBX15, TCERG1L, TEAD4, TFPI2, THSD7B, TLCD3A, TLE3, TMC4, TMC5, TMED6, TMEM121B, TMEM217, TMEM252, TMEM74B, TMIGD2, TNC, TNFAIP6, TNFRSF8, TNFRSF9, TNFSF15, TNIP3, TNR, TOP2A, TPX2, TRIM31, TRIM36, TROAP, TRPV6, TSGA13, TTK, TUBA3C, TULP1, TUSC3, UBASH3B, UBE2C, ULBP3, ULK4, UNC5A, USP9Y, VCAN, VDR, VSTM2L, VWCE, WFDC2, WNT9B, WT1, WWC1, XAGE3, XG, XKR9, ZFY, ZNF385D, ZNF469, ZNF625, ZSCAN23
Column: 40001_2025_3450_MOESM5_ESM.xlsx-Sheet1-Unnamed_0

Paper: PMC12659301
